Paper: PMC12522033
Gene lists read by software from the paper's tables and supplementary files (Rummagene). Names were converted to human gene symbols, whatever the organism studied; row order is not kept.

Column: HIS-87-660.nxml-Table_3-Leydig_cell_tumour
Genes (6): SOX9 SF1 POU5F1 SALL4 NANOG WT1

Column: HIS-87-660.nxml-Table_3-Sertoli_cell_tumour_NOS
Genes (6): TNFRSF8 POU5F1 SF1 SOX9 NANOG SALL4
